Paper: PMC11714195 (part 1 of 3)
Gene lists read by software from the paper's tables and supplementary files (Rummagene). Names were converted to human gene symbols, whatever the organism studied; row order is not kept.

Column: ADVS-12-2402421-s008.docx-1-Genes
Genes (8): BCLAF1 CTTN KRT18 MCM2 PLEC PPP1R12A SRSF9 USE1

Column: ADVS-12-2402421-s002.xlsx-1a_dirDIA_1Kcells-Unnamed_1
Genes (1723): AAK1 AATF ABCC1 ABCC2 ABCC3 ABCC4 ABCF1 ABI1 ABL2 ABLIM1 ABLIM3 ABRAXAS1 ACACA ACIN1 ACLY ACTG1 ADAM17 ADAM9 ADD1 ADD3 ADGRL2 ADNP AEBP2 AFAP1 AFAP1L2 AFDN AFF4 AGFG1 AGGF1 AHCTF1 AHNAK AHNAK2 AIF1L AJUBA AKAP1 AKAP10 AKAP11 AKAP12 AKAP13 AKAP8 AKIRIN1 AKT1 AKT1S1 ALDOA ALKBH5 ALS2 AMFR AMOTL2 ANAPC1 ANAPC4 ANKLE2 ANKRD13D ANKRD17 ANKRD27 ANLN ANXA2 AP3B1 APBA3 APBB2 APC APEH APLF APOO ARAP1 ARAP3 ARFGAP2 ARFGEF1 ARFGEF2 ARFGEF3 ARFIP1 ARGLU1 ARHGAP1 ARHGAP12 ARHGAP17 ARHGAP21 ARHGAP26 ARHGAP29 ARHGAP32 ARHGAP35 ARHGAP39 ARHGAP5 ARHGEF1 ARHGEF10 ARHGEF11 ARHGEF16 ARHGEF18 ARHGEF2 ARHGEF28 ARHGEF35 ARHGEF5 ARID1A ARID4B ARK2N ARL6IP4 ARMC1 ARPC1B ARRB1 ASAP1 ASAP2 ASF1A ASH2L ASMTL ASPSCR1 ATAD1 ATAD2 ATF2 ATF7 ATF7IP ATG16L1 ATG4B ATG9A ATL2 ATN1 ATP13A1 ATP2B1 ATP2B2 ATP6V0A2 ATR ATRIP ATRX ATXN2 ATXN2L BABAM1 BAD BAG3 BAG6 BAHD1 BAIAP2 BAIAP2L1 BAIAP2L2 BAP1 BAZ1A BAZ1B BAZ2A BBLN BBX BCAR3 BCKDHA BCL2L13 BCL7B BCL7C BCL9 BCL9L BCLAF1 BCORL1 BCR BET1 BET1L BICD2 BIN1 BIRC6 BLTP3B BMP2K BMS1 BNIP2 BNIP3L BOD1L1 BORCS5 BORCS7 BORCS8 BPTF BRAF BRAT1 BRCA1 BRCA2 BRD1 BRD2 BRD3 BRD4 BRD8 BRPF1 BRWD1 BRWD3 BSG BUB1 BUB1B BUD13 C19orf33 C1orf35 C1orf52 C2CD2 C2CD5 C6orf132 C9orf78 CAAP1 CAD CALD1 CAMKK1 CAMKK2 CAMSAP2 CAMSAP3 CANX CAP1 CARD11 CARHSP1 CARMIL1 CASC3 CASKIN2 CAST CAV2 CAVIN1 CBL CBX5 CCAR2 CCDC120 CCDC6 CCDC86 CCDC9 CCDC9B CCNB2 CCNE2 CCNK CCNL1 CCNL2 CCNT2 CCNY CCNYL1 CD109 CD2AP CD2BP2 CD44 CDC25B CDC26 CDC42BPB CDC42EP1 CDC42EP3 CDC42EP4 CDCA3 CDCA8 CDK12 CDK13 CDK18 CDR2 CDS1 CDS2 CDV3 CDYL CENPA CENPF CEP152 CEP170 CEP170B CEP41 CEP43 CEP55 CETN2 CFAP74 CFL1 CGN CHAF1A CHAF1B CHAMP1 CHCHD3 CHD1 CHD2 CHD3 CHD4 CHD6 CHD8 CHD9 CHERP CHLSN CHMP2B CHTOP CIAPIN1 CIC CIRSR CIT CLASP1 CLASP2 CLASRP CLDN12 CLINT1 CLIP1 CLK1 CLK3 CLK4 CLN3 CLNS1A CLSPN CMTR1 CNKSR1 CNNM4 CNOT12 CNOT4 COG1 COG3 COL17A1 COPA COPB2 COPE CPD CPSF4 CRACDL CREBBP CRK CRTC1 CRTC2 CRYBG1 CRYBG2 CRYBG3 CSRP1 CSTF2 CTDP1 CTDSPL2 CTIF CTNNB1 CTNND1 CTPS1 CTR9 CTTN CTTNBP2NL CUL4A CUL4B CUX1 CYBRD1 DAB2 DAP DAXX DBN1 DBNL DCAF1 DCAF6 DCAF8 DCP1A DCUN1D5 DDB2 DDHD1 DDI2 DDX10 DDX20 DDX21 DDX42 DDX46 DDX47 DDX50 DDX51 DDX54 DDX55 DEK DENND1A DENND4C DENR DFFA DGCR8 DHCR7 DHX16 DIAPH1 DIAPH3 DIDO1 DIS3L2 DKC1 DLG5 DLGAP4 DLGAP5 DMAP1 DNAJA1 DNAJB6 DNAJC1 DNAJC2 DNAJC21 DNAJC5 DNM1L DNMT1 DOCK10 DOCK5 DOCK7 DPF2 DSG2 DSN1 DSP DST DTD1 DTL DUS3L DVL3 DYNC1H1 DYNC1I2 DYNC1LI1 DYNC1LI2 EAF1 EBAG9 EDC4 EEF1B2 EEF1D EEF2K EFHD2 EGFR EHBP1 EHBP1L1 EHD1 EHD4 EHMT2 EI24 EIF2A EIF2S2 EIF3B EIF3G EIF3H EIF3J EIF3K EIF4B EIF4EBP1 EIF4ENIF1 EIF4G1 EIF4G3 EIF5 EIF5B EIF6 ELAC2 ELAVL1 ELF1 ELF4 ELOVL5 EMC4 EMD EML3 EML4 EMSY ENAH ENOX2 ENTR1 EP300 EPB41L1 EPB41L2 EPHA2 EPN1 EPN2 EPPK1 EPRS1 EPS15 EPS15L1 EPS8 EPS8L1 EPS8L2 ERBB2 ERBB3 ERBIN ERCC5 ERCC6 ERCC6L ERF ERGIC3 ERICH1 ESF1 ESS2 ESYT1 ESYT2 ETV3 ETV6 EVA1A EXOC1 EXOSC9 EYA4 FAF1 FAM117A FAM117B FAM13A FAM193A FAM53C FAM91A1 FBXL19 FBXO28 FBXO4 FBXO42 FBXW5 FCHO2 FERMT1 FGD1 FGD3 FGD4 FHIP1B FHOD3 FILIP1L FIP1L1 FKBP15 FLCN FLI1 FLII FLNA FLNB FLNC FLYWCH2 FNBP1 FNBP1L FNBP4 FNDC3B FOSL2 FOXK1 FOXK2 FRYL FTSJ3 FUBP1 FUBP3 FUNDC1 FXR1 FXR2 FYTTD1 G3BP1 GAB2 GAPVD1 GATA3 GATAD2A GATAD2B GBF1 GEMIN5 GFPT1 GFPT2 GIGYF2 GINS2 GIPC1 GIT1 GLE1 GLI4 GMNN GNG12 GNL1 GOLGA4 GOLGA5 GOLGB1 GORASP1 GORASP2 GPALPP1 GPAT3 GPATCH8 GPBP1L1 GPHN GPN1 GPS1 GPSM2 GRIP1 GRWD1 GSK3A GTF2F1 GTF2I GTF3C1 GTF3C2 GTF3C3 GTF3C4 GTPBP1 GTSE1 GULP1 H1-2 H1-3 H1-4 H1-5 HACD3 HASPIN HAUS6 HCFC1 HDAC1 HDAC2 HDAC4 HDAC7 HDGF HDGFL2 HDLBP HECTD1 HELZ HERC1 HERC2 HID1 HIRIP3 HJURP HMGA1 HMGCS1 HMGXB4 HNRNPA1 HNRNPA2B1 HNRNPA3 HNRNPC HNRNPH1 HNRNPK HNRNPLL HNRNPM HNRNPU HNRNPUL1 HNRNPUL2 HOMER3 HPS5 HS1BP3 HSF1 HSP90AA1 HSP90AB1 HSP90B1 HSPB1 HSPH1 HTATSF1 HTT HUWE1 IBTK ICE1 ICE2 IER3 IFI16 IFT38 IFT57 IGF2BP2 IGF2R IL1RAP ILF3 ILRUN INCENP INF2 INPP5F INPPL1 INTS1 INTS10 INTS13 INTS3 INTS6 IQGAP1 IQSEC1 IRF2BP1 IRF2BP2 IRF2BPL IRF3 IRF6 IRS1 IRS2 ITGA2 ITGB4 ITPR3 ITPRID2 ITSN1 IVNS1ABP IWS1 JCAD JDP2 JMJD1C JPH2 JPT1 JPT2 JUN JUNB JUP KANK2 KAT6A KAT7 KATNIP KCMF1 KCNK1 KDF1 KDM1A KDM2A KDM2B KDM4A KDM5C KHDRBS1 KIAA0930 KIAA1143 KIAA1217 KIAA1671 KIF13A KIF18B KIF20A KIF21A KIF23 KIF2C KIF4A KIF5B KIF7 KLC1 KLC2 KLC3 KMT2C KMT2D KPNA2 KPNA3 KPNA4 KRI1 KRR1 KRT13 KRT18 KRT19 KRT5 KRT6A KRT7 KRT8 KRT80 KSR1 KTN1 L3MBTL2 L3MBTL3 LAD1 LAMA1 LAMTOR1 LARP1 LARP1B LARP4 LARP4B LARP7 LASP1 LATS1 LAYN LCP1 LEMD3 LEO1 LGALSL LIG1 LIG3 LIMA1 LIMCH1 LIMD1 LMNA LMNB1 LMNB2 LMO7 LMTK2 LNPK LPCAT2 LPIN2 LPIN3 LRATD2 LRBA LRCH1 LRCH4 LRRC41 LRRC47 LRRFIP1 LRRFIP2 LRWD1 LSM14A LSR LUZP1 LYN LYSMD2 MACF1 MADD MAGEB6 MAML1 MAP1B MAP1S MAP2 MAP2K2 MAP2K7 MAP3K1 MAP3K11 MAP3K2 MAP3K20 MAP3K7 MAP4 MAP4K4 MAP4K5 MAP7 MAP7D1 MAPK13 MAPK1IP1L MAPKAP1 MARCKS MARCKSL1 MARK2 MARK3 MARS1 MARVELD2 MAST2 MAST4 MATR3 MAVS MB21D2 MBD1 MBD2 MCAM MCM2 MCM3 MCM3AP MCM4 MCM7 MCMBP MCRIP1 MCRIP2 MDC1 MDN1 MEAK7 MECOM MED1 MED19 MED26 MED9 MEF2D MELK MEPCE MET MEX3D MFAP1 MGA MIA2 MIB2 MICAL3 MICALL1 MICALL2 MIDEAS MIEF1 MIER1 MINK1 MIOS MIS18BP1 MISP MKI67 MLF2 MLH1 MLPH MOCOS MON1A MON1B MORC2 MOV10 MPDZ MPHOSPH10 MPHOSPH6 MPHOSPH8 MPLKIP MPRIP MPZL1 MPZL2 MRE11 MREG MRTFA MRTFB MSH6 MSN MTA1 MTA2 MTCH1 MTCL1 MTDH MTFR1 MTMR12 MTMR2 MTMR3 MTOR MTRES1 MVP MYBBP1A MYBL2 MYCBP2 MYH14 MYH16 MYH9 MYO18A MYO6 MYO9B MYOF NAA10 NAA15 NAB1 NACA NAF1 NAGK NAP1L4 NASP NAV1 NAV3 NBEAL2 NBN NCAPD2 NCAPD3 NCAPG NCAPH NCAPH2 NCBP1 NCK1 NCKIPSD NCOA3 NCOR1 NCOR2 NDE1 NDRG1 NDRG2 NDRG3 NEDD1 NEDD4 NEDD4L NEK9 NELFA NELFB NELFE NEMF NES NF1 NFATC2 NFATC2IP NFATC3 NFIA NFIC NFIX NFKB1 NFRKB NGDN NHERF1 NHS NHSL1 NHSL3 NIBAN1 NIBAN2 NIFK NIPBL NKAP NKRF NKTR NMD3 NMT1 NOAZFP NOB1 NOC2L NOL12 NOL8 NOLC1 NONO NOP14 NOP2 NOP56 NOP58 NOTCH2 NPM1 NR2C2 NR3C1 NRBF2 NRBP1 NRDC NSFL1C NSRP1 NSUN2 NUCKS1 NUCLEOLIN NUDC NUDCD3 NUFIP2 NUMA1 NUMB NUP153 NUP155 NUP188 NUP205 NUP214 NUP35 NUP50 NUP62 NUP88 NUP98 OCLN OFD1 OGFR OPHN1 OPTN OSBP OSBPL10 OSBPL11 OSBPL1A OSBPL3 OSBPL8 OSBPL9 OSTF1 OTUB1 OTUD4 OTUD5 PA2G4 PABIR1 PABIR2 PABPN1 PACS1 PACSIN3 PAFAH1B2 PAGR1 PAICS PAK1 PAK2 PAK4 PALLD PALM2AKAP2 PALS1 PANK2 PARD3 PARN PATJ PATL1 PAXBP1 PAXX PBRM1 PBX2 PCBP1 PCBP2 PCDH1 PCIF1 PCM1 PCNP PCNX1 PCYT1A PDAP1 PDCD4 PDE8A PDIA6 PDLIM2 PDLIM4 PDLIM5 PDS5A PDS5B PDXDC1 PEA15 PELP1 PEX1 PEX14 PEX19 PFAS PFKFB2 PFKFB3 PFKP PGK1 PGM1 PGM2L1 PGM3 PGRMC1 PGRMC2 PHACTR4 PHC3 PHF10 PHF14 PHF2 PHF3 PHF6 PHF8 PHIP PHKA1 PHKA2 PHLDB1 PHLDB2 PHRF1 PI4K2A PI4K2B PI4KA PI4KB PIEZO1 PIMREG PITPNM3 PJA1 PKM PKN1 PKN2 PKP2 PKP3 PLCB3 PLCG1 PLEC PLEKHA1 PLEKHA5 PLEKHA6 PLEKHF1 PLEKHG3 PLIN3 PML PMS2 PNISR PNN POGZ POLA1 POLA2 POLR1F POLR1G POLR2A POM121C POP1 PPA2 PPAN PPFIA1 PPFIBP1 PPHLN1 PPIP5K2 PPL PPM1G PPM1H PPP1R12A PPP1R13L PPP1R18 PPP1R2 PPP1R7 PPP2R3A PPP4R2 PPP6R1 PPP6R3 PRAG1 PRCC PRDM2 PRICKLE2 PRKAA1 PRKAB1 PRKAB2 PRKACA PRKACB PRKAR1A PRKAR1B PRKAR2A PRKCD PRKD2 PRKD3 PRKDC PRKRA PROM2 PROSER2 PRP4K PRPF31 PRPF38A PRPF40B PRR12 PRRC2A PRRC2B PRRC2C PSEN1 PSIP1 PSMA5 PSMD1 PSMD11 PSMD2 PSME3 PTDSS2 PTGES3 PTK2 PTK2B PTMA PTMS PTPN1 PTPN12 PTPN14 PTPN2 PTPN23 PTPN3 PUM1 PUM2 PURB PUS1 PWP1 PWWP2A PXN QSER1 R3HDM1 R3HDM2 RAB11A RAB11FIP1 RAB11FIP5 RAB12 RAB3GAP1 RAB3GAP2 RAB6A RABEP1 RABEP2 RABL6 RACGAP1 RAD18 RAD23A RAD23B RAD9A RAF1 RAI1 RAI14 RALBP1 RALGAPA1 RALGAPA2 RALGPS2 RALY RANBP10 RANBP2 RANBP3 RANBP9 RANGAP1 RAP1GAP RAPGEF6 RAPH1 RASAL2 RAVER1 RB1 RB1CC1 RBBP6 RBM10 RBM12 RBM12B RBM14 RBM15 RBM15B RBM17 RBM23 RBM25 RBM33 RBM34 RBM39 RBM5 RBM6 RBM7 RBM8A RC3H2 RCC1 RCOR1 REEP3 REEP4 RELCH REPS1 RER1 RERE RETREG2 RETREG3 RFC1 RFFL RFX1 RGS3 RHBDF2 RIC8A RICTOR RIF1 RIOK1 RIOK2 RIPK1 RIPK2 RIPOR1 RLF RMDN3 RMI1 RNF113A RNF169 RNF20 RNF214 RNF34 RPAP3 RPIA RPL22L1 RPL23A RPLP1 RPLP2 RPP38 RPRD1B RPRD2 RPS17 RPS2 RPS27 RPS3 RPS3A RPS6 RPS6KA1 RPS6KA3 RPS6KA4 RPS8 RPTOR RRBP1 RREB1 RRM2 RRP12 RRP15 RRP1B RRP8 RSF1 RSL1D1 RSRC2 RTN3 RTN4 RUBCN RUNDC1 RXRA S100A13 S100A16 SAAL1 SAC3D1 SACK1B SACK1G SACK1H SAFB SAMD4A SAMD4B SAP30BP SART1 SBK3 SBNO1 SCAF1 SCAF11 SCAF8 SCAMP3 SCEL SCFD1 SCRIB SDAD1 SDE2 SEC16A SEC22B SEC31A SEC61B SEC62 SENP2 SENP3 SENP5 SEPTIN2 SEPTIN7 SEPTIN9 SERBP1 SETD1A SETD2 SF1 SF3A1 SF3B1 SF3B2 SFT2D1 SGPP1 SGTA SH2B1 SH2D3A SH3BP1 SH3BP2 SH3BP4 SH3BP5L SH3KBP1 SH3PXD2B SH3RF1 SHARPIN SHC1 SHKBP1 SHROOM3 SIGIRR SIK3 SIN3A SIPA1 SIPA1L1 SIPA1L3 SIRT1 SIRT2 SKA3 SKIC2 SKP2 SLAIN2 SLC12A7 SLC16A1 SLC16A3 SLC1A5 SLC20A1 SLC20A2 SLC23A2 SLC26A2 SLC30A1 SLC35B2 SLC35H1 SLC38A1 SLC46A1 SLC4A1AP SLC4A2 SLC4A7 SLC66A2 SLC6A6 SLC9A1 SLCO4A1 SLK SLTM SLU7 SLX4 SMAP2 SMARCA4 SMARCA5 SMARCAD1 SMARCC1 SMARCC2 SMC1A SMC4 SMC5 SMG6 SMG7 SMIM13 SMTN SNAP23 SNIP1 SNRNP200 SNRNP70 SNTB2 SNW1 SNX17 SNX5 SON SORT1 SOWAHC SOX13 SOX15 SP100 SP110 SPAG1 SPAG9 SPATS2L SPECC1 SPECC1L SPEN SPICE1 SPINDOC SPP1 SPTAN1 SPTBN1 SPTBN2 SQSTM1 SRC SRCAP SRFBP1 SRGAP1 SRGAP2 SRP72 SRPK1 SRPK2 SRRM1 SRRM2 SRRT SRSF1 SRSF10 SRSF11 SRSF6 SRSF9 SSB SSH1 SSH3 SSR3 SSRP1 STAU1 STAU2 STEAP2 STEAP3 STIM1 STIM2 STK10 STK11 STK11IP STK26 STK3 STK35 STK4 STMN1 STRIP1 STRIP2 STRN STRN3 STRN4 STUB1 STX10 STX11 STX1A STXBP5 SUB1 SUDS3 SUFU SUGP1 SUGP2 SUGT1 SULT2B1 SUMO1 SUN2 SUPT20H SUPT5H SUPT6H SURF2 SURF6 SUZ12 SVIL SYMPK SYNE2 SYNJ2 SYNRG SYTL4 SZRD1 TAB2 TAB3 TACC1 TACC2 TACC3 TAF12 TAF2 TAF7 TAGLN2 TANC2 TAOK3 TASOR TBC1D10B TBC1D14 TBC1D15 TBC1D2 TBC1D22A TBC1D25 TBC1D2B TBC1D4 TBC1D5 TCEA1 TCEAL3 TCEAL4 TCF12 TCF20 TCF25 TCOF1 TCP1 TERF2 TERF2IP TEX2 TFAP4 TFG TFIP11 TFPT THOC1 THOC2 THOC5 THRAP3 THUMPD1 TICRR TIMELESS TJAP1 TJP1 TJP2 TJP3 TK1 TLE1 TLE3 TLN1 TMCC1 TMCC3 TMCO1 TMED8 TMEM131 TMEM163 TMEM230 TMEM238 TMEM245 TMEM40 TMEM51 TMEM94 TMF1 TMPO TMSB4X TMX1 TMX2 TMX4 TNFAIP2 TNFRSF21 TNIK TNIP1 TNK1 TNS3 TOE1 TOM1 TOMM22 TOMM34 TOMM70 TOP1 TOP2A TOP2B TOR1AIP1 TOR1AIP2 TOX4 TP53 TP53BP1 TP53BP2 TPD52L2 TPI1 TPR TPRN TPX2 TRA2A TRA2B TRAFD1 TRAPPC12 TRERF1 TRIM16 TRIM24 TRIM28 TRIM47 TRIM56 TRIO TRIP10 TRIP12 TRIT1 TRPT1 TRRAP TSC2 TSC22D4 TSLIG2 TTC1 TTC7A TTC9 TTLL12 TUBB TUT7 TWF1 TXLNA TXLNG TXNL1 U2AF2 U2SURP UBA1 UBAP2L UBE2E3 UBE2J1 UBE2O UBE2Z UBE4B UBL7 UBR4 UBR5 UBXN7 UFD1 UHRF1 ULK1 UMPS UNC13D UNG UPF1 UPF2 URI1 USO1 USP10 USP14 USP15 USP16 USP20 USP24 USP28 USP4 USP40 USP42 USP47 USP48 USP5 USP7 USP8 USP9X UTP14A UTP18 UTP20 VAPA VAPB VASP VCL VDAC1 VDAC2 VIPAS39 VIRMA VPS13D VPS50 VPS51 VPS8 WAC WAPL WASF2 WASHC2A WASHC2C WASHC4 WBP11 WDHD1 WDR20 WDR26 WDR3 WDR33 WDR43 WDR44 WDR55 WDR62 WDR70 WDR74 WDR75 WFS1 WIPF2 WIPI2 WIZ WNK1 WRAP53 WRNIP1 WTAP WWC1 WWTR1 XPC XPO4 XRCC1 XRCC6 XRN2 YAP1 YBX1 YBX3 YEATS2 YIPF6 YRDC YTHDC1 YTHDC2 YTHDF1 YWHAZ ZBTB1 ZBTB10 ZBTB33 ZBTB7A ZC3H11A ZC3H13 ZC3H14 ZC3H15 ZC3H18 ZC3H3 ZC3H4 ZC3H8 ZC3HAV1 ZC3HAV1L ZC3HC1 ZCCHC17 ZCCHC2 ZCCHC8 ZDHHC5 ZFAND5 ZFC3H1 ZFP91 ZFPM1 ZFR ZFYVE16 ZFYVE19 ZMYM2 ZMYM4 ZMYND8 ZNF106 ZNF148 ZNF185 ZNF281 ZNF318 ZNF444 ZNF446 ZNF579 ZNF609 ZNF687 ZNF768 ZNF787 ZNHIT3 ZNRF2 ZRANB2 ZSWIM8 ZYX ZZEF1

Column: ADVS-12-2402421-s002.xlsx-1b_dirDIA_500cells-Unnamed_1
Genes (1337): AAK1 AATF ABCC2 ABCC3 ABCF1 ABI1 ABL2 ABLIM1 ABLIM3 ACACA ACIN1 ACTB ADD1 ADD3 ADGRL2 AEBP2 AFAP1 AFAP1L2 AFDN AFF4 AGFG1 AHCTF1 AHNAK AHNAK2 AJUBA AKAP11 AKAP12 AKAP13 AKAP8 AKT1 AKT1S1 ALDOA ALKBH5 ALS2 AMFR AMOTL2 ANAPC1 ANAPC4 ANKLE2 ANKRD17 ANKRD27 ANLN ANXA2 AP3B1 APBB2 APC APLF ARFGAP2 ARFGEF1 ARFGEF2 ARFGEF3 ARFIP1 ARHGAP1 ARHGAP12 ARHGAP17 ARHGAP21 ARHGAP29 ARHGAP32 ARHGAP35 ARHGAP5 ARHGEF1 ARHGEF10 ARHGEF11 ARHGEF16 ARHGEF2 ARHGEF26 ARHGEF35 ARHGEF5 ARID1A ARK2N ARL6IP4 ARPC1B ARRB1 ASAP1 ASAP2 ASF1A ASH2L ASMTL ATAD2 ATF2 ATF7 ATF7IP ATG16L1 ATG9A ATL2 ATP13A1 ATP13A3 ATRIP ATRX ATXN2 ATXN2L BABAM1 BACC1 BAD BAG3 BAG6 BAHD1 BAIAP2 BAIAP2L1 BAZ1A BAZ1B BAZ2A BBLN BBX BCL7B BCL7C BCL9 BCL9L BCLAF1 BCORL1 BCR BET1 BET1L BICD2 BIN1 BIRC6 BLVRB BMP2K BMS1 BNIP2 BOD1L1 BORCS7 BPTF BRAF BRAT1 BRCA1 BRD2 BRD3 BRD4 BRPF1 BRWD3 BSG BUB1 C1orf52 C2CD5 C9orf78 CAAP1 CAD CALD1 CAMKK1 CAMSAP2 CAMSAP3 CANX CAP1 CARD11 CARHSP1 CARMIL1 CASC3 CASKIN2 CASP4 CAST CAVIN1 CBX1 CBX5 CCAR2 CCDC120 CCDC6 CCDC86 CCDC9B CCNK CCNL2 CCNT2 CCNY CCNYL1 CD2BP2 CD44 CDC25B CDC26 CDC42EP1 CDC42EP3 CDCA2 CDCA3 CDCA8 CDK12 CDK13 CDK18 CDR2 CDS1 CDS2 CDV3 CDYL CENPA CENPF CEP170 CEP170B CEP43 CEP55 CETN2 CFL1 CFL2 CGN CHAF1A CHAF1B CHAMP1 CHCHD3 CHD4 CHD8 CHLSN CHMP2B CHMP4B CIAPIN1 CIC CIRSR CLASP1 CLASP2 CLDN12 CLINT1 CLIP1 CLK1 CLK3 CLN3 CLNS1A CLSPN CLTC CMTR1 CNKSR1 CNNM4 CNOT12 CNOT4 COBL COG1 COG3 COL17A1 COPA COPB2 COPE CPD CPSF1 CPSF4 CRK CRTC1 CRTC2 CRYBG1 CSRP1 CSTF2 CTDP1 CTDSPL2 CTIF CTNNB1 CTNND1 CTPS1 CTR9 CTTN CTTNBP2NL CUL4A CUL4B CUX1 DAP DAXX DBN1 DCAF1 DCAF6 DCAF8 DCP1A DDB2 DDHD1 DDI2 DDX10 DDX21 DDX42 DDX47 DDX51 DDX54 DDX55 DEK DENND4C DENND6A DFFA DHX16 DIAPH1 DIAPH3 DIDO1 DKC1 DLG5 DLGAP5 DMXL1 DNAAF2 DNAJA1 DNAJB6 DNAJC2 DNAJC21 DNAJC5 DNM1L DNMT1 DNTTIP2 DOCK5 DOCK7 DSG2 DSN1 DSP DST DTD1 DTL DUS3L DYNC1H1 DYNC1I2 DYNC1LI1 DYNC1LI2 EAF1 EBAG9 EDC4 EEF1B2 EEF1D EFHD2 EGFR EHBP1 EHBP1L1 EHD1 EHD4 EHMT2 EI24 EIF2A EIF2S2 EIF3G EIF3J EIF4B EIF4EBP1 EIF4ENIF1 EIF4G1 EIF4G3 EIF5 EIF5B EIF6 ELAC2 ELAVL1 ELF4 EMD EML4 ENAH ENTR1 EP300 EPB41L1 EPB41L2 EPHA2 EPN1 EPN2 EPPK1 EPRS1 EPS15 EPS15L1 EPS8 EPS8L1 EPS8L2 ERBB3 ERBIN ERCC5 ERCC6L ERF ESF1 ESS2 ESYT1 ESYT2 ETV6 EXOSC9 EYA4 FAF1 FAM117B FAM53C FAM91A1 FANCI FBXL19 FBXO4 FBXO42 FCHO2 FERMT1 FGD1 FGD3 FGD4 FHIP1B FILIP1L FIP1L1 FKBP15 FLCN FLI1 FLII FLNA FLNB FLNC FNBP1L FNBP4 FOSL2 FOXK1 FOXK2 FRMD6 FRYL FTSJ3 FUBP1 FUNDC1 FXR1 FXR2 G3BP1 GAPVD1 GATA3 GATAD2A GATAD2B GBF1 GEMIN5 GFPT1 GIGYF2 GINS2 GIT1 GLE1 GMNN GNG12 GNL1 GOLGA4 GOLGB1 GORASP2 GPALPP1 GPAT3 GPATCH8 GPBP1L1 GPHN GPN1 GPS1 GRWD1 GSK3A GTF2F1 GTF2I GTF3C1 GTF3C2 GTF3C3 GTF3C4 GULP1 H1-2 H1-3 H1-5 HACD3 HAUS6 HCFC1 HDAC1 HDAC2 HDAC4 HDAC7 HDGF HDGFL2 HECTD1 HERC2 HID1 HIRIP3 HJURP HMGA1 HMGCS1 HNRNPA1 HNRNPA2B1 HNRNPA3 HNRNPC HNRNPK HNRNPM HNRNPU HNRNPUL2 HS1BP3 HSF1 HSP90AA1 HSP90AB1 HSP90B1 HSPB1 HTATSF1 HTT HUWE1 IBTK ICE1 ICE2 IFI16 IFT57 IGF2BP2 IGF2R ILF3 INCENP INF2 INPP5F INTS1 INTS10 INTS3 IRF2BP1 IRF2BP2 IRF2BPL IRF3 IRF6 IRS1 IRS2 ITGA2 ITGB4 ITPR3 ITPRID2 ITSN1 IVNS1ABP IWS1 JCAD JMJD1C JPT1 JPT2 JUN KANK1 KAT6A KAT7 KDF1 KDM1A KDM2B KDM3B KDM5C KIAA0930 KIAA1143 KIAA1217 KIAA1671 KIF18B KIF21A KIF4A KIF5B KIF7 KLC1 KLC2 KLC3 KMT2A KMT2B KPNA2 KPNA3 KPNA4 KRI1 KRR1 KRT13 KRT18 KRT19 KRT5 KRT6A KRT7 KRT8 KTN1 L3MBTL2 LAD1 LAMTOR1 LARP1 LARP1B LARP4 LARP4B LARP7 LASP1 LATS1 LCP1 LEMD3 LEO1 LGALSL LIG1 LIG3 LIMA1 LIMCH1 LIMD1 LMNA LMNB1 LMNB2 LMO7 LMTK2 LNPK LPCAT2 LRATD2 LRBA LRCH4 LRRC41 LRRC47 LRRFIP1 LRRFIP2 LRWD1 LSM14A LSR LUZP1 LYN LYSMD2 MACF1 MADD MAP1B MAP1S MAP2 MAP2K2 MAP2K7 MAP3K11 MAP3K2 MAP3K20 MAP3K7 MAP4 MAP4K4 MAP4K5 MAP7 MAP7D1 MAPK13 MAPK1IP1L MAPKAP1 MARCKS MARCKSL1 MARK2 MARK3 MARS1 MAST4 MATR3 MAVS MB21D2 MBD1 MBD2 MCM2 MCM3 MCM3AP MCM4 MCM7 MCMBP MCRIP1 MCRIP2 MDC1 MDN1 MECOM MED1 MED19 MEF2D MEPCE MEX3D MFAP1 MIB2 MICAL3 MICALL1 MICALL2 MIDEAS MIER1 MINK1 MIOS MISP MKI67 MKNK1 MLF2 MLH1 MOCOS MON1B MORC2 MOV10 MPDZ MPHOSPH10 MPHOSPH6 MPHOSPH8 MPLKIP MPRIP MPZL1 MPZL2 MRE11 MRTFB MSH6 MSN MTA2 MTCL1 MTDH MTFR1 MTMR3 MTOR MYBBP1A MYCBP2 MYH9 MYO18A MYO9B N4BP1 NAA15 NACA NASP NAV1 NAV3 NBEAL2 NCAPD2 NCAPD3 NCAPG NCAPH NCAPH2 NCBP1 NCK1 NCKIPSD NCOA3 NCOR1 NCOR2 NDE1 NDRG1 NDRG2 NDRG3 NEDD1 NEDD4L NEK9 NELFA NELFB NELFE NEMF NES NF1 NFATC2IP NFIC NFKB1 NFRKB NHERF1 NHS NHSL1 NHSL3 NIBAN2 NIFK NIPBL NKAP NMD3 NMT1 NOAZFP NOB1 NOL8 NOLC1 NONO NOP14 NOP2 NOP56 NOP58 NPM1 NR2C2 NR3C1 NRBF2 NRBP1 NRDC NSFL1C NSRP1 NSUN2 NUCKS1 NUDC NUFIP2 NUMA1 NUMB NUP153 NUP155 NUP188 NUP205 NUP214 NUP50 NUP98 OCLN OFD1 OGFR OPTN OSBP OSBPL10 OSBPL11 OSBPL3 OSBPL9 OSTF1 OTUB1 OTUD4 OTUD5 PA2G4 PABIR1 PABIR2 PABPN1 PACSIN3 PAFAH1B2 PAICS PAK1 PAK2 PAK4 PALLD PALM2AKAP2 PALM3 PANK2 PARD3 PARN PATJ PATL1 PAXBP1 PAXX PBRM1 PCBP1 PCBP2 PCDH1 PCM1 PCNP PCYT1A PDCD4 PDE8A PDIA6 PDLIM2 PDLIM4 PDS5A PDS5B PEA15 PELP1 PEX14 PEX19 PFAS PFKFB2 PFKFB3 PFKP PGM1 PGM3 PGRMC1 PGRMC2 PHACTR4 PHC3 PHF10 PHF14 PHF2 PHF3 PHF6 PHF8 PHIP PHKA2 PHLDB1 PHLDB2 PHRF1 PI4K2A PI4KB PIEZO1 PIMREG PITPNM3 PKM PKN1 PKN2 PKP2 PKP3 PLCB3 PLEC PLEKHA1 PLEKHA5 PLEKHA6 PLEKHF1 PLEKHG3 PML PNISR PNN POGZ POLA1 POLA2 POLR1F POLR1G POP1 PPA2 PPAN PPFIA1 PPFIBP1 PPHLN1 PPL PPM1G PPP1R12A PPP1R13L PPP1R18 PPP1R2 PPP4R2 PPP6R1 PPP6R3 PRAG1 PRCC PRKAA1 PRKAB1 PRKACA PRKAR1A PRKAR1B PRKAR2A PRKCD PRKD2 PRKD3 PRKDC PRKRA PROSER2 PRP4K PRPF31 PRPF40B PRPSAP2 PRRC2A PRRC2B PRRC2C PSEN1 PSMA5 PSMD1 PSMD2 PSME3 PTDSS2 PTGES3 PTK2B PTMA PTMS PTPN1 PTPN12 PTPN2 PTPN3 PUM1 PUM2 PWP1 PWWP2A PXN QSER1 R3HDM1 RAB11FIP1 RAB11FIP5 RAB12 RABEP1 RABL6 RACGAP1 RAD18 RAD23A RAD23B RAF1 RAI1 RAI14 RALGAPA1 RALGPS2 RALY RANBP2 RANBP9 RANGAP1 RAP1GAP RAPGEF6 RAPH1 RASAL2 RAVER1 RB1 RB1CC1 RBBP6 RBM10 RBM12B RBM14 RBM15 RBM15B RBM17 RBM23 RBM25 RBM33 RBM34 RBM39 RBM5 RBM6 RBM7 RBM8A RCC1 RCOR1 REEP3 REPS1 RERE RETREG2 RETREG3 RFFL RGS3 RIC8A RICTOR RIF1 RIOK1 RIPK1 RIPK2 RIPOR3 RLF RMDN3 RMI1 RNF113A RNF20 RPAP3 RPIA RPLP2 RPP38 RPRD1B RPRD2 RPS17 RPS27 RPS3 RPS6 RPS6KA1 RPS6KA3 RPS6KA4 RPTOR RRBP1 RRM2 RRP12 RRP15 RRP1B RSF1 RSL1D1 RSRC2 RTCB RTKN RTN4 RXRA SACK1B SACK1G SACK1H SAFB SAMD4A SART1 SBNO1 SCAF1 SCAF11 SCAF8 SCAMP3 SCEL SCRIB SDAD1 SEC16A SEC22B SEC31A SEC61B SEC62 SENP3 SENP7 SEPTIN2 SEPTIN9 SERBP1 SETD1A SF1 SF3A1 SF3B2 SFT2D1 SGPL1 SGPP1 SGSM3 SGTA SH2B1 SH2D3A SH3BP1 SH3BP4 SH3BP5L SH3KBP1 SH3PXD2B SH3RF1 SHARPIN SHC1 SHROOM3 SIGIRR SIN3A SIPA1 SIPA1L1 SIRT1 SIRT2 SKA3 SKIC2 SKP2 SLAIN2 SLC12A7 SLC16A1 SLC16A3 SLC30A1 SLC35H1 SLC38A1 SLC46A1 SLC4A1AP SLC4A2 SLC4A7 SLC9A1 SLK SLTM SLX4 SMAP2 SMARCA4 SMARCA5 SMARCAD1 SMARCC1 SMARCC2 SMC1A SMC4 SMC5 SMG7 SMIM13 SMTN SNAP23 SNIP1 SNRNP200 SNRNP70 SNTB2 SNW1 SNX5 SON SOWAHC SOX15 SP100 SP110 SPAG1 SPAG9 SPECC1 SPECC1L SPEN SPICE1 SPINDOC SPP1 SPTAN1 SPTBN1 SPTBN2 SQSTM1 SRC SRCAP SRFBP1 SRGAP1 SRP72 SRPK1 SRRM1 SRRM2 SRRT SRSF10 SRSF11 SRSF6 SRSF9 SSB SSH3 SSR3 SSRP1 STAU1 STEAP3 STIM1 STIM2 STK10 STK11IP STK26 STK3 STK4 STMN1 STRIP1 STRN STRN3 STUB1 STX10 STX1A SUDS3 SUGT1 SULT2B1 SUMO1 SUN2 SUPT5H SUPT6H SURF2 SURF6 SUZ12 SVIL SYMPK SYNE2 SYNJ2 SYNRG SYTL4 SZRD1 TAB2 TAB3 TACC2 TACC3 TAF12 TAF7 TAGLN2 TANC2 TAOK3 TBC1D10B TBC1D15 TBC1D2 TBC1D22A TBC1D25 TBC1D4 TBC1D5 TCEA1 TCEAL3 TCF12 TCF25 TCOF1 TERF2IP TEX2 TFAP4 TFDP1 TFIP11 TFPT THOC1 THRAP3 TICRR TIMELESS TJAP1 TJP1 TJP2 TJP3 TLE1 TLE3 TLN1 TMCC1 TMCC3 TMEM131 TMEM163 TMEM230 TMEM238 TMEM40 TMEM51 TMEM9 TMEM94 TMF1 TMPO TMX1 TMX2 TNIK TNIP1 TNK1 TNS3 TOE1 TOM1 TOMM22 TOMM34 TOMM70 TOP2A TOP2B TOR1AIP1 TOR1AIP2 TP53 TP53BP1 TP53BP2 TPD52L2 TPI1 TPR TPRN TPX2 TRA2A TRA2B TRAFD1 TRAPPC12 TRERF1 TRIM24 TRIM28 TRIM47 TRIM56 TRIO TRIP10 TRIP12 TRIT1 TRRAP TSC22D4 TSLIG2 TTC1 TTC7A TTLL12 TUBA1B TUBB TWF1 TXLNA U2AF2 U2SURP UBA1 UBAP2L UBE2E3 UBE2J1 UBE2O UBE4B UBL7 UBR4 UBR5 UBXN7 UHRF1 ULK1 UNC13D UNG UPF1 UPF2 URI1 USP10 USP14 USP15 USP16 USP24 USP28 USP40 USP42 USP47 USP7 USP8 USP9X UTP14A UTP18 VAPA VAPB VCL VDAC1 VIRMA VPS50 VPS51 VSIR WAC WAPL WASF2 WASHC2A WASHC2C WASHC4 WBP11 WDHD1 WDR20 WDR26 WDR3 WDR33 WDR43 WDR44 WDR55 WDR62 WDR70 WDR74 WDR75 WIPF2 WIPI2 WIZ WNK1 WRAP53 WRNIP1 WTAP WWC1 WWTR1 XPC XPO4 XRCC1 XRCC6 XRN2 YAP1 YBX1 YBX3 YTHDC1 YTHDC2 ZBTB33 ZBTB7A ZC3H11A ZC3H13 ZC3H14 ZC3H15 ZC3H18 ZC3H4 ZC3HAV1 ZC3HC1 ZCCHC17 ZDHHC5 ZFC3H1 ZFP91 ZFR ZFYVE16 ZFYVE19 ZMYM4 ZMYND8 ZNF106 ZNF148 ZNF185 ZNF281 ZNF318 ZNF444 ZNF579 ZNF609 ZNF646 ZNF687 ZNF768 ZNF787 ZNF816 ZNHIT3 ZNRF2 ZRANB2 ZYX ZZEF1

Column: ADVS-12-2402421-s002.xlsx-1c_dirDIA_100cells-Unnamed_1
Genes (728): AATF ABCC2 ABCF1 ABI1 ACACA ACIN1 ACTB ADD1 ADD3 AEBP2 AFAP1 AFAP1L2 AFF4 AHNAK AHNAK2 AKAP11 AKAP12 AKAP13 AKT1S1 ALDOA ALS2 AMFR ANAPC1 ANKRD17 ANLN ANXA2 AP3B1 APBB2 APLF ARFGEF1 ARFGEF2 ARHGAP1 ARHGAP17 ARHGAP29 ARHGEF16 ARHGEF18 ARHGEF2 ARHGEF5 ARID1A ARK2N ARL6IP4 ARPC1B ARRB1 ASH1L ASMTL ATF2 ATG16L1 ATL2 ATP13A1 ATRX ATXN2L BAD BAG3 BAG6 BAIAP2 BAIAP2L1 BAP1 BAZ1A BAZ1B BAZ2A BCL9L BCLAF1 BCR BET1 BET1L BICD2 BIN1 BNIP2 BOD1L1 BRAF BRD10 BRD3 BSG BUB1 BUB1B C2CD2 CAAP1 CAD CAMKK1 CAMSAP2 CANX CAP1 CARHSP1 CARMIL1 CASC3 CAST CAVIN1 CBX5 CCDC6 CCDC86 CCDC9B CCNY CCNYL1 CD44 CDC42EP1 CDCA3 CDR2 CDS1 CDS2 CDYL CENPF CEP170B CEP43 CFL1 CGN CHAF1B CHAMP1 CHD4 CHMP2B CIRSR CLASP1 CLDN12 CLIP1 CLNS1A CMTR1 CNOT12 COL17A1 COPA COPB2 CRYBG1 CSNK1A1L CSRP1 CTNNB1 CTNND1 CTPS1 CTR9 CTTN CUL4A CUL4B DAXX DBN1 DCAF8 DDB2 DDI2 DDX21 DDX51 DENND4C DIDO1 DKC1 DLGAP5 DNAJC2 DNAJC5 DNM1L DNMT1 DOCK7 DSG2 DSP DST DSTN DTD1 DYNC1LI1 EAF1 EBAG9 EDC4 EEF1B2 EEF1D EFHD2 EHBP1L1 EHMT2 EIF2A EIF2S2 EIF3G EIF4B EIF4EBP1 EIF5B EML4 EPB41L1 EPB41L2 EPHA2 EPN1 EPPK1 EPS15 EPS8 EPS8L1 ERCC5 ESYT2 EXOSC9 FAF1 FAM117B FBXL19 FGD3 FIP1L1 FKBP15 FLII FLNA FLNB FLNC FOSL2 FOXK1 FRS3 FUNDC2 FXR2 G3BP1 GAPVD1 GEMIN5 GFPT1 GIGYF2 GIT1 GNL1 GOLGA4 GORASP2 GPAT3 GPATCH8 GPN1 GPS1 GTF2F1 GTF3C2 GTF3C3 GTPBP1 H1-2 H1-3 H1-5 HAUS6 HCFC1 HDAC1 HDAC2 HDGF HDGFL2 HDLBP HIRIP3 HMGA1 HNRNPA1 HNRNPC HNRNPK HNRNPUL2 HS1BP3 HSP90AA1 HSP90AB1 HSPB1 HSPH1 HTATSF1 HUWE1 IGF2R INCENP IRF2BP1 IRF2BP2 IRF2BPL IRF3 IRF6 IRS2 ITGB4 ITPR3 ITPRID2 ITSN1 IVNS1ABP JCAD JPT1 JPT2 JUN KIAA1210 KIAA1217 KIAA1671 KIF21A KLC2 KMT2D KPNA2 KPNA3 KRI1 KRR1 KRT13 KRT18 KRT19 KRT6A KRT7 KRT8 KTN1 LAD1 LARP1 LARP1B LARP4 LARP4B LARP7 LATS1 LCP1 LEMD3 LIG1 LIG3 LIMA1 LIMCH1 LMNA LMNB1 LMO7 LRATD2 LRBA LRRC47 LRRFIP1 LRRFIP2 LRWD1 LSM14A LSR LUZP1 LYN MACF1 MAP1B MAP1S MAP2 MAP3K7 MAP4 MAP4K4 MAP7D1 MAPK13 MAPK1IP1L MARCKS MARCKSL1 MARS1 MAVS MB21D2 MCM2 MCM3 MCRIP1 MDC1 MECOM MED1 MFAP1 MICALL1 MIDEAS MINK1 MISP MKI67 MLF2 MOCOS MORC2 MPRIP MRTFB MSH6 MTDH MTFR1 MYBBP1A MYH9 MYO18A MYO9B NACA NASP NAV1 NAV3 NCAPG NCBP1 NCK1 NCOR2 NDE1 NDRG2 NDRG3 NEDD4L NEK9 NELFA NELFB NELFE NES NF1 NFATC2IP NFIC NHERF1 NHSL3 NIBAN2 NIFK NIPBL NKAPL NMD3 NOL8 NOLC1 NONO NOP2 NOP56 NOP58 NPM1 NRBP1 NRDC NSFL1C NSRP1 NSUN2 NUCKS1 NUDC NUFIP2 NUMA1 NUMB NUP153 NUP188 NUP205 NUP98 OGFR OSBPL11 OSBPL3 PA2G4 PABIR1 PABIR2 PACSIN3 PAK1 PAK2 PALLD PALM2AKAP2 PANK2 PARD3 PARN PATJ PATL1 PAXX PBRM1 PCBP2 PCM1 PCNP PCYT1A PDCD4 PDLIM4 PDS5B PEA15 PELP1 PEX14 PEX19 PFKFB2 PGM1 PGM3 PGRMC1 PGRMC2 PHACTR4 PHC3 PHF14 PHF6 PHF8 PHIP PHKA2 PHLDB2 PHRF1 PI4KB PIEZO1 PKN1 PKN2 PKP2 PKP3 PLCB3 PLEC PLEKHA5 PLEKHA6 PLEKHF1 PLEKHG3 PML PNISR PNN POLA2 POLR1F POLR1G POP1 PPA2 PPAN PPFIA1 PPFIBP1 PPHLN1 PPL PPM1G PPP1R12A PPP1R18 PPP4R2 PPP6R3 PRCC PRKAR1A PRKAR2A PRKD2 PRKRA PROSER2 PRP4K PRPF40B PRRC2A PRRC2B PRRC2C PSEN1 PSMA5 PSMD2 PSME3 PTDSS2 PTMA PTMS PTPN1 PTPN12 PTPN2 PUM1 PUM2 PWP1 PWWP2A PXN R3HDM1 RAB11FIP1 RAD18 RAD23A RAD23B RAF1 RAI14 RALGAPA1 RALY RANBP2 RANGAP1 RAP1GAP RAPH1 RB1 RBBP5 RBBP6 RBM14 RBM15 RBM17 RBM23 RBM34 RBM39 RBM7 RBM8A RCOR1 REEP4 REPS1 RERE RETREG2 RFFL RICTOR RLF RNF20 RPLP2 RPRD2 RPS17 RPS27 RPS3 RPS6KA3 RPS6KA4 RPTOR RRBP1 RRM2 RRP12 RRP1B RSF1 RSL1D1 RTN4 SACK1B SACK1H SBNO1 SCAF1 SCAF11 SCEL SCRIB SDE2 SEC16A SEC22B SEC61B SEPTIN2 SEPTIN9 SERBP1 SETD1A SF1 SF3A1 SFT2D1 SGPP1 SH2D3A SH3BP4 SH3KBP1 SIN3A SIPA1 SIPA1L1 SIRT1 SKA3 SKIC2 SLC12A7 SLC16A1 SLC35H1 SLC46A1 SLC4A2 SLK SLTM SMARCA5 SMC4 SMTN SNIP1 SNRNP200 SNRNP70 SNTB2 SNW1 SON SOX13 SOX15 SP100 SPAG1 SPAG9 SPECC1 SPECC1L SPEN SPINDOC SPTAN1 SPTBN1 SQSTM1 SRC SRP72 SRPK1 SRRM1 SRRM2 SRSF10 SRSF11 SRSF6 SRSF9 SSB SSH3 STAU1 STIM1 STK10 STK11IP STK26 STK3 STK4 STMN1 STRIP1 STRN3 STUB1 SUDS3 SUMO1 SUN2 SUPT5H SURF6 SVIL SYMPK SYNRG TACC3 TAGLN2 TAOK3 TBC1D10B TCOF1 TFAP4 THRAP3 TJAP1 TJP1 TJP2 TJP3 TLE1 TLE3 TLN1 TMEM131 TMEM230 TMEM238 TMEM40 TMF1 TMPO TMX1 TMX2 TNIK TNK1 TNS3 TOE1 TOM1 TOMM22 TOMM34 TOMM70 TOP1 TOP2A TOP2B TOR1AIP1 TP53BP1 TPD52L2 TPI1 TPR TPX2 TRA2A TRAFD1 TRIM24 TRIM28 TRIM47 TRIO TRIP10 TRIP12 TSC22D4 TSLIG2 TTLL12 TUBA1C TUBB TUT1 U2AF2 UBAP2L UBE2E3 UBE2J1 UBE2O UBE4B UBR4 UBXN7 ULK1 UNG URI1 USP10 USP14 USP15 USP42 USP7 USP8 USP9X VAPB VIRMA VPS51 WASHC2A WBP11 WDHD1 WDR3 WDR43 WDR44 WDR62 WDR70 WDR75 WIPF2 WIPI2 WIZ WNK1 WRAP53 WRNIP1 WTAP XPC XPO4 XRCC1 XRN2 YAP1 YBX3 YTHDC1 ZBTB7A ZC3H11A ZC3H13 ZC3H14 ZC3H18 ZC3HAV1 ZC3HC1 ZDHHC5 ZFP91 ZFR ZFYVE16 ZMYM4 ZNF106 ZNF185 ZNF579 ZNRF2 ZRANB2 ZYX ZZEF1

Column: ADVS-12-2402421-s002.xlsx-1d_dirDIA_50cells-Unnamed_1
Genes (260): ABCF1 AHNAK AKAP11 AKAP12 APBB2 ARHGAP1 ARHGEF12 ARL6IP4 ATG16L1 ATRX ATXN2L BAG6 BAZ1B BCL9L BCLAF1 CAAP1 CAD CANX CARHSP1 CCDC86 CCDC9B CCNY CCNYL1 CD44 CDYL CENPF CFL1 CGN CHAF1B CLASP1 CLNS1A CNOT12 COL7A1 COPA COPB2 CRYBG1 CTNNB1 CTNND1 CTPS1 CTTN DBN1 DDX21 DNAJC2 DNAJC5 DSP DYNC1LI1 EAF1 EDC4 EEF1B2 EEF1D EFHD2 EHBP1L1 EIF2A EIF4B EIF4G1 EIF5B EPPK1 EXOSC9 FIP1L1 FKBP15 FLII FLNA FLNC FOXK1 G3BP1 GAPVD1 GIT1 GOLGA4 GORASP2 GPAT3 GPN1 GTF3C3 H1-2 H1-5 HCFC1 HDGF HMGA1 HNRNPA1 HNRNPC HNRNPUL2 HSP90AA1 HSP90AB1 HSPB1 HTATSF1 HUWE1 IGF2R IRF2BP2 IRF2BPL ITPR3 JPT1 JUN KIF16B KLC2 KPNA2 KRT18 KRT19 KRT6A KRT7 KRT8 KTN1 LARP1 LARP7 LIMA1 LIMCH1 LMNA LRRC47 LRRFIP1 LRRFIP2 LSM14A MAP1B MAP3K7 MAP7D1 MARCKS MAVS MCM2 MCRIP1 MDC1 MIDEAS MISP MKI67 MKRN2 MLF2 MTDH MYBBP1A N4BP3 NACA NCOR2 NEDD4L NELFB NELFE NHSL3 NIBAN2 NIFK NIPBL NOLC1 NOP2 NOP56 NPM1 NRBP1 NRDC NSFL1C NSRP1 NSUN2 NUCKS1 NUFIP2 NUMA1 NUMB NUP98 OR6Q1 OSBPL3 PA2G4 PACSIN3 PALM2AKAP2 PARD3 PARN PATL1 PCBP2 PCNP PDCD4 PDLIM4 PEA15 PGM1 PGRMC1 PHACTR4 PKN2 PKP3 PLEC PLEKHA5 PML PNN POLR1F POP1 PPA2 PPAN PPM1G PRKRA PROSER2 PRRC2C PSMD2 PSME3 PTMA PXN RAD23A RAD23B RALY RBM15 RBM17 RBM39 RERE RPS3 RSL1D1 RTN4 SACK1H SCAF1 SCRIB SEC16A SEC22B SEC61B SEPTIN2 SGPP1 SH3KBP1 SKA3 SKIC2 SLC12A7 SLTM SMTN SNIP1 SOWAHB SOX15 SPECC1 SPTAN1 SPTBN1 SQSTM1 SRC SRRM1 SRRM2 SRSF10 SRSF6 SRSF9 SSB STMN1 SYT16 TCOF1 TFAP4 THRAP3 TJAP1 TJP2 TLN2 TMEM230 TMEM40 TMPO TMX1 TMX2 TNIK TNK1 TOM1 TOMM22 TOP2A TP53BP1 TPI1 TRAFD1 TRIM28 TRIP12 TSLIG2 UBE2J1 UBR4 USE1 USP15 WDHD1 WDR44 YAP1 YTHDC1 ZC3H13 ZDHHC5 ZFP91 ZFR ZNF185 ZNRF2 ZRANB2 ZYX

Column: ADVS-12-2402421-s002.xlsx-1e_dirDIA_10cells-Unnamed_1
Genes (120): AHNAK APBB2 ARHGAP1 BCL9L BCLAF1 C11orf16 CAD CANX CARHSP1 CCDC86 CCDC9B CD44 CFL1 CLNS1A CNOT12 CTNNB1 CTTN DBN1 DDX21 DKC1 DSP EEF1D EFHD2 EIF4B EIF4G1 EIF5B EPPK1 FLII FLNA G3BP1 GORASP2 GPAT3 H1-5 HCFC1 HDGF HMGA1 HNRNPA1 HNRNPC HSP90AA1 HSPB1 HUWE1 ITPR3 JPT1 JUN KLC2 KPNA2 KRT18 KRT6A KRT7 LIMA1 LIMCH1 LRRC47 LRRFIP1 LSM14A MAP1B MAP3K7 MAP7D1 MARCKS MCM2 MISP MKI67 MORC2 MTDH NACA NEDD4L NHSL3 NOP2 NPM1 NSFL1C NUCKS1 OSBPL3 PA2G4 PATL1 PCBP2 PCNP PDLIM4 PGRMC1 PKP3 PLEC PLEKHA5 PNN PRKRA PTMA RAD23A RAD23B RALY RBM39 RPS3 RSL1D1 RTN4 SACK1H SEC22B SEPTIN2 SGPP1 SKA3 SKIC2 SLTM SNRNP200 SOX15 SPTBN1 SQSTM1 SRC SRRM1 SRRM2 SRSF10 SRSF9 STMN1 TCOF1 THRAP3 TJP2 TMEM230 TMEM40 TMX1 TNK1 TPI1 TPX2 TRIM28 YTHDC1 ZDHHC5 ZYX
